Paper: PMC11843878
Gene lists read by software from the paper's tables and supplementary files (Rummagene). Names were converted to human gene symbols, whatever the organism studied; row order is not kept.

Column: jdb-13-00004.nxml-Table_1-Unnamed_3; jdb-13-00004.nxml-Table_1-Unnamed_4
Genes (8): MYO6 DLL1 MIB1 KLHL10 DYSF VIPAS39 ATP6V1B1 UBA1
